Gene lists read by software from the paper's tables and supplementary files (Rummagene). Names were converted to human gene symbols, whatever the organism studied; row order is not kept.

Genes (414): ABCA4, ACAD9, ACADM, ACADS, ACADSB, ACADVL, ACAT1, ACOX1, ACTN4, ADA, ADAMTS2, ADGRV1, AFG3L2, AGA, AGL, AGPS, AGXT, AHI1, AIPL1, ALAS2, ALDOA, ALDOB, ALPL, AMT, ANO5, APTX, AR, ARG1, ARL13B, ARL6, ARSA, ARSB, ARX, ASL, ASPA, ASPM, ASS1, ATP2A1, ATP7A, ATP7B, B9D2, BCKDHA, BCKDHB, BCS1L, BEST1, BRCA1, BRCA2, BRIP1, BSND, BTD, BTK, C3, CA2, CAPN3, CBS, CC2D2A, CD2AP, CD40LG, CDH23, CDH3, CDHR1, CDK5RAP2, CEP152, CEP290, CEP41, CERKL, CFH, CFTR, CHST6, CLCN1, CLCN7, CLDN14, CLDN19, CLN3, CLN5, CLN6, CLN8, CLRN1, CNBP, CNGA1, CNGB1, CNGB3, COL11A1, COL17A1, COL1A2, COL4A3, COL4A4, COL7A1, COL9A1, COL9A2, CPAP, CPS1, CRB1, CRTAP, CRX, CSTB, CTNS, CTSD, CTSK, CYP21A2, CYP4V2, CYP7B1, DBT, DHCR7, DHDDS, DLD, DMD, DMP1, DSP, DYSF, EDA, EDN3, EDNRB, EGR2, ELP1, EMD, ENO3, ENPP1, ERCC4, ERCC6, ERCC8, ESCO2, ESPN, ESRRB, EYS, F11, F5, F8, F9, FAH, FAM20C, FANCA, FANCC, FANCD2, FANCE, FANCG, FANCI, FANCL, FANCM, FGD4, FHL1, FIG4, FKRP, FKTN, FMR1, FOXN1, FUCA1, FXN, G6PC1, G6PC3, GAA, GALC, GALT, GBA1, GBE1, GCDH, GCSH, GDAP1, GJB2, GJB3, GJB6, GJC2, GLB1, GLDC, GLE1, GM2A, GNE, GNPTAB, GNS, GPR143, GRHPR, GRXCR1, GUCY2D, GUSB, HAL, HBB, HESX1, HEXA, HEXB, HFE, HGD, HGF, HGSNAT, HIBCH, HPD, HPRT1, HPS1, HSD17B4, HYCC1, HYLS1, IDH3B, IDS, IFT80, IGF1, IGHMBP2, IL2RG, IMPDH1, IMPG2, INPP5E, INSR, ISCU, IVD, JAK3, KCNJ13, KCNV2, L1CAM, LAMA2, LARGE1, LDHA, LHFPL5, LHX3, LIFR, LMNA, LOXHD1, LRAT, LRP5, LRPPRC, LRTOMT, MAK, MAN2B1, MARVELD2, MAT1A, MATN3, MBTPS2, MCCC1, MCCC2, MCEE, MCOLN1, MCPH1, MECP2, MED25, MEFV, MERTK, MFRP, MFSD8, MGAT2, MKKS, MKS1, MMAA, MMAB, MMACHC, MMADHC, MMUT, MOCS1, MOCS2, MPI, MPZ, MTHFR, MTM1, MTMR2, MYO15A, MYO3A, MYO6, MYO7A, NDRG1, NEB, NEFL, NMNAT1, NPC1, NPC2, NPHP1, NPHP3, NPHP4, NPHS1, NPHS2, NR0B1, NTRK1, NYX, OAT, OCA2, OCRL, OFD1, OPA3, OSTM1, OTC, OTOA, OTOF, P3H1, PAH, PALB2, PAX3, PAX6, PC, PCCA, PCCB, PCDH15, PDE6A, PDE6B, PDE6C, PDE6G, PDZD7, PEX1, PEX12, PEX2, PEX26, PEX5, PEX7, PGM1, PHKG2, PJVK, PKHD1, PKLR, PLCE1, PLEC, PLEKHG5, PLG, PLOD1, PLP1, PNPO, POLG, POMGNT1, POMGNT2, POMT1, POMT2, POU1F1, POU3F4, PPT1, PRCD, PRKRA, PROM1, PROP1, PRPS1, PRX, PSAP, PYGM, RAD51C, RAG1, RAG2, RAPSN, RAX, RDH12, RDX, RELN, RGR, RHO, RLBP1, RP2, RPE65, RPGR, RPGRIP1L, SACS, SBDS, SBF2, SC5D, SCN2A, SELENON, SEMA4A, SERPINA1, SETX, SGCA, SGCB, SGCG, SGSH, SH3TC2, SIX6, SLC22A5, SLC25A13, SLC25A22, SLC26A2, SLC26A4, SLC26A5, SLC37A4, SLC45A2, SLC4A11, SLX4, SMN1, SMPD1, SNAI2, SPART, SPG11, SPG7, STAR, STIL, STRA6, STRC, SUMF1, SUOX, TAF1, TAT, TCAP, TCIRG1, TECTA, TFR2, TH, TMC1, TMEM216, TMEM67, TMIE, TMPRSS3, TNNT1, TPP1, TPRN, TRIM32, TRIOBP, TSHR, TTN, TULP1, TYR, TYRP1, UBA1, UBR1, UGT1A1, UQCRB, UQCRQ, USH1C, USH1G, USH2A, VDR, WAS, WDR62, WFS1, WHRN, WNT10A, ZFYVE26
Column: SAG-2302-87_0_Appendix_1_SG_IHDS_(569_genes)_Final_List.xlsx-AP1-Genes

Paper: PMC11031166
